Gene lists read by software from the paper's tables and supplementary files (Rummagene). Names were converted to human gene symbols, whatever the organism studied; row order is not kept.

Genes (22): ATL2 BTC COL9A2 DIAPH3 ESRRG EYA1 FNDC3A HEMK2 LCORL MAPT ME3 NRXN3 PCDH9 RBFOX1 SCARB2 SCGB1D4 SCGB2A2 SLC34A2 SOX8 STAU2 TRPS1 ZFPM2
Column: mmc7.docx-0-Gene_or_nearest_gene

Genes (15): ARL17A BLK ETS2 NPY4R PDPR PZP SPATA21 SPINK5 STEAP1B TBC1D3C TUBB2A VPS33B YJU2 ZNF736 ZRANB1
Column: mmc11.docx-0-Gene

Genes (9): BLK ETS2 NPY4R PDPR PZP SPINK5 TUBB2A VPS33B ZRANB1
Column: mmc2.xlsx-Rv_NPL_Genes-Submitted_entities_found

Genes (5): EYA1 MAPT RBFOX1 SCARB2 STAU2
Column: mmc10.docx-0-Gene

Genes (10): ARL17A BLK ETS2 PDPR PZP SPATA21 SPINK5 TUBB2A VPS33B ZNF736
Column: mmc1.xlsx-RV_NPL_per_family-Genes

Paper: PMC9525816
